Paper: PMC6403515
Source: Rummagene, which extracts columns of genes from supplementary tables. Genes are given as human symbols even where the study used another organism, and not in the table's order.

Column: ol-17-04-3743.nxml--Gene_ID; ol-17-04-3743.nxml--TF_symbol
Caption: analysis resulted in the identification of 10 potential interacting TFs of the miR-32 promoter (**Table II**)  TFs potentially interacting with the microRNA-32 promoter as detected by mass spectrometrySMAD1PRDM6FOXK1SNAPC4KBTBD3CARHSP1ZNF23TSHZ3STAT1TBR1
Genes (10): TSHZ3 STAT1 CARHSP1 ZNF23 SMAD1 KBTBD3 PRDM6 SNAPC4 TBR1 FOXK1
